Source: Rummagene, which extracts columns of genes from supplementary tables. Genes are given as human symbols even where the study used another organism, and not in the table's order.

Genes (50): AHR B3GAT1 C1orf198 CCNJ CDK6 CNN3 CROT DPY19L4 EPAS1 FANCL GLB1L2 GLDC GNMT GRB10 HOXC4 HS3ST1 ID2 ID4 IL6 LEF1 LILRB1 LILRB4 LRRC3 LRRC32 LY96 NBPF1 NCR1 NFYA NNAT NR2F1 PDE9A PGRMC2 PPM1J RAD54B RHD RHOC RNF19A SDK1 SIM2 SIX3 SLC16A1 SLC44A3 SRC THBS2 TIA1 TM4SF1 TNFRSF14 TWIST2 UNC5CL ZFHX4
Column: medi-101-e29759.nxml--Target
Caption: A total of **1**  53 eRNAs and their predicted target genesFANCLGRB10RHDDPY19L4HOXC4EPAS1GLB1L2GNMTHTR7P1SDHAP3TNFRSF14RNF19ATWIST2NFYAIL6RAD54BNNATRHOCC1orf198THBS2LILRB1LILRB4PGRMC2UNC5CLB3GAT1SIM2NBPF1LRRC3HS3ST1TIA1PDE9ASDK1SRCPPM1JNCR1AHRCCNJLY96ZFHX4CDK6SLC16A1ID2LEF1CROTID4TM4SF1SIX3SLC44A3NR2F1LRRC32CNN3GLDC

Paper: PMC9239636
